Paper: PMC6036754 (part 1 of 6)
Gene lists read by software from the paper's tables and supplementary files (Rummagene). Names were converted to human gene symbols, whatever the organism studied; row order is not kept.

Column: ijbsv14p0833s3.xlsx-invasive_and_proliferative-common_genes
Caption: Table S3  Click here for additional data file
Genes (9): ASPM, CAPN14, ERICH3, G3BP2, OR7D2, PCOLCE, RAB5A, RALYL, SLC34A3

Column: ijbsv14p0833s3.xlsx-invasive_and_proliferative-unique_genes
Caption: Table S3  Click here for additional data file
Genes (169): ACACB, ACAN, ACKR1, ACSM5, ADGRG4, ALDH7A1, APOA2, ARHGAP15, ARHGAP30, ARHGAP5, ASB11, ASPRV1, B3GAT3, BEX1, BID, CADM4, CALB1, CALD1, CALML4, CAMKV, CAP2, CAPRIN1, CARNS1, CD3D, CDCA8, CDH22, CDK1, CENPA, CETN3, CHIT1, CIDEA, CIMIP1, CLDN1, COL14A1, COL15A1, COL4A2, COMMD8, CORO1A, CREB1, CROCC, CRYBA2, CTAG1A, CTAG1B, CTBS, CTNNA1, CWH43, DCAF12L2, DLGAP5, DNAJC5, DPP10, DRD5, DSC1, DSTN, EDA2R, EIF2AK3, ERO1A, FAM178B, FAM186B, FAM50A, FBXO30, FERMT2, FGF20, FGFR1OP2, FHL1, FLNA, GGT5, GPER1, GPR20, HAPSTR1, HPN, HYAL1, IDH1, IGLL5, ILDR1, ILK, INTS15, ITGA1, ITGA6, ITIH2, ITK, KCNB1, KCNJ6, KIF14, KIF2C, KIF4A, KRT18, KRT38, KRT40, LAMA2, LHCGR, LIN28B, LPAR3, MAGEA2, MAGEA2B, MAGEA4, MCOLN3, MPPED2, MYOZ2, NCOR2, NKD1, NRF1, OGDHL, OSTF1, PABPC4L, PCDH8, PDE6G, PDIA6, PDSS2, PHF8, PLAC8, PLEKHO1, POFUT2, POLR3B, POPDC3, POU2F3, PPBP, PRDM15, PRSS33, PSAPL1, PTH2R, PTPRO, PWWP2A, RAB23, RAB34, REDIC1, RGS2, RNF149, RPRD1A, RRH, SARAF, SASH3, SCAND1, SEL1L3, SERPING1, SETD5, SH3BGRL, SHOX2, SIGLEC11, SLC17A6, SLC18A1, SLX1A, SLX1B, SMTN, SMYD1, SPATA18, SPON1, SPPL2C, STIP1, SULT1A1, SULT1A3, SULT1A4, SYCN, TC2N, TDRP, TKTL1, TMED10, TMEM72, TNKS, TRIM48, TRIM50, TRIM73, TRIM74, TRPC4, TSPAN6, TTC23, ULK1, VSIG2, VWA3A, ZEB1

Column: ijbsv14p0833s3.xlsx-invasive_and_proliferative-Unnamed_4
Caption: Table S3  Click here for additional data file
Genes (173): ABCD3, ACSL6, ACTA2, ACTG2, ADGRD2, AEBP1, ALX1, ANKRD1, ANO3, ATP12A, BCAS2, BGN, BLTP3B, BUB1B, C11orf16, C1QA, CA1, CALML5, CATSPERT, CBARP, CCDC152, CD84, CDC27, CDCA5, CDHR1, CEACAM8, CGB5, CGB7, CHD4, CNFN, CNN1, COL16A1, COL3A1, COPZ2, CPA6, CPB1, CPEB1, CRACDL, CREB3L3, CTCFL, DDN, DENND2C, DES, DKK4, DOCK5, DPEP3, DUX4, DYNLT2, ECRG4, EPN1, FGF19, FOXG1, FOXN1, G2E3, GARIN4, GATA1, GCG, GIMAP4, GNA13, GOLGA6L1, GOLGA6L6, GRM8, HAUS2, HCN1, HCST, HECTD1, HJURP, HMX2, HS3ST5, IGFBP1, IVL, JAM3, KCTD20, KIAA1549L, KIF11, KIF18B, KIF23, KLC3, KLHDC3, KLHL24, KRT31, KRT5, KRT81, LCN15, LMOD1, LSM12, LST1, MAD2L1BP, MAEL, MAP4, MCL1, MGP, MIS18BP1, MMP8, MORC1, MRGPRF, MXRA8, MYL9, MYOM1, NAV3, NDN, NOCT, NPFFR2, NPY, NPY1R, NRAS, NUSAP1, OR2B6, PAEP, PDC, PDLIM3, PERM1, PGR, PLA2G12B, PNLDC1, PPM1N, PPP2R5D, PRLR, PRR11, PRR9, PTH2, QNG1, RAB3B, RACGAP1, RTBDN, S100A3, SBSN, SERPINB13, SFSWAP, SLC14A1, SLC35E1, SLC51B, SOHLH1, SPATA24, SPG21, SPOCK1, SRRM5, SRSF12, SSX2, SSX2B, SSX4, SSX4B, STON1, SUCNR1, SULT1C4, SULT2A1, SYNM, SYNPO2, TAGLN, TDRD9, TFEC, TGM1, THBS2, TMEM63B, TMPRSS11B, TRARG1, TRIM43, TRIM43B, TRPV6, TSPAN8, TTC3, UPK3A, USP34, VCAN, XAGE1A, XAGE1B, YTHDF3, ZC3H11A, ZCCHC24, ZNF318, ZNF578, ZNF721, ZNF77

Column: ijbsv14p0833s3.xlsx-invasive_and_metabolic-unique_genes
Caption: Table S3  Click here for additional data file
Genes (174): ACACB, ACAN, ACKR1, ACSM5, ADGRG4, ALDH7A1, APOA2, ARHGAP15, ARHGAP30, ARHGAP5, ASB11, ASPM, ASPRV1, B3GAT3, BEX1, BID, CADM4, CALB1, CALD1, CALML4, CAMKV, CAP2, CAPN14, CARNS1, CD3D, CDCA8, CDH22, CDK1, CENPA, CETN3, CHIT1, CIDEA, CIMIP1, CLDN1, COL14A1, COL15A1, COL4A2, COMMD8, CORO1A, CREB1, CROCC, CRYBA2, CTAG1A, CTAG1B, CTBS, CTNNA1, CWH43, DCAF12L2, DLGAP5, DNAJC5, DPP10, DRD5, DSC1, DSTN, EDA2R, ERICH3, ERO1A, FAM178B, FAM186B, FAM50A, FBXO30, FERMT2, FGF20, FGFR1OP2, FHL1, FLNA, G3BP2, GGT5, GPER1, GPR20, HAPSTR1, HPN, HYAL1, IDH1, ILDR1, ILK, INTS15, ITGA1, ITGA6, ITIH2, ITK, KCNB1, KCNJ6, KIF2C, KIF4A, KRT18, KRT38, KRT40, LAMA2, LHCGR, LIN28B, LPAR3, MAGEA2, MAGEA2B, MAGEA4, MCOLN3, MPPED2, MYOZ2, NCOR2, NKD1, NRF1, OGDHL, OR7D2, OSTF1, PABPC4L, PCDH8, PCOLCE, PDE6G, PDIA6, PDSS2, PHF8, PLAC8, PLEKHO1, POFUT2, POLR3B, POPDC3, POU2F3, PPBP, PRDM15, PRSS33, PSAPL1, PTH2R, PTPRO, PWWP2A, RAB23, RAB34, RAB5A, RALYL, REDIC1, RGS2, RNF149, RPRD1A, RRH, SARAF, SASH3, SCAND1, SEL1L3, SERPING1, SETD5, SH3BGRL, SHOX2, SIGLEC11, SLC17A6, SLC18A1, SLC34A3, SLX1A, SLX1B, SMTN, SMYD1, SPATA18, SPON1, SPPL2C, STIP1, SULT1A1, SULT1A3, SULT1A4, SYCN, TC2N, TDRP, TKTL1, TMED10, TMEM72, TNKS, TRIM48, TRIM50, TRIM73, TRIM74, TRPC4, TSPAN6, TTC23, ULK1, VSIG2, VWA3A, ZEB1

Column: ijbsv14p0833s3.xlsx-invasive_and_metabolic-Unnamed_4
Caption: Table S3  Click here for additional data file
Genes (180): ABCG2, ACACA, ACSL3, ADHFE1, ADRM1, ALDH4A1, ARHGAP27, ARHGAP9, ARHGEF6, ARID4B, ARMCX1, ARPP19, ASF1A, ASPN, ATP6AP2, ATP7B, B3GAT1, BCL2A1, BGN, BLNK, BOD1, BRD4, BZW1, C2CD4B, C5AR1, CADPS, CAP1, CCDC66, CCKBR, CCNE1, CCPG1, CD300A, CD72, CDC50A, CDCA5, CDH11, CDHR2, CDKN2A, CENPF, CETN1, CFHR1, CHP2, CIZ1, CPNE5, CREM, DERL1, DHDH, DHPS, DHRS11, DHRS13, DNAJB12, EDRF1, EEA1, ELOB, FAM169A, FAXDC2, FBXO28, FBXO34, FCGR2B, FGF9, FOXRED2, GAP43, GDI2, GGCT, GJB3, GLIPR2, GNA13, GORASP2, GPA33, GPM6A, GSK3A, H2AC17, HINT3, HIPK2, HLX, HMCN1, INSIG2, ISL1, KCNIP3, KCTD5, KIAA1958, KIF23, KIT, LAMC3, LGSN, LRRC34, LTBP2, LTF, MACROH2A2, MAGEA12, MAZ, MCL1, MICALL2, MNDA, MOGS, MTA3, MTFR2, MYBL2, MZT2A, MZT2B, NAPRT, NCF2, NEDD8, NEK2, NPL, NUDT11, OLFM1, PFN1, PFN2, PLA2G4B, PLA2G4F, PPA2, PPFIBP2, PPP1R14B, PRAME, PRDX5, PRPF40A, PRR19, PSMD1, PTPN2, RAB5IF, RAB8B, RAD51B, RASD2, RASEF, RBM34, RCAN2, RGMB, RPRM, RPS6KA3, RUNDC3A, SAMSN1, SDHAF1, SEL1L, SELENOI, SETD7, SKI, SLC30A9, SLC37A4, SLC7A9, SMAP2, SNRPD3, SOX30, SP1, SPON2, SYNGR2, SYNJ1, SYT4, TADA2B, TBC1D14, TDRD1, THEMIS2, THUMPD3, THY1, TIMP1, TKFC, TMED9, TMEM115, TMEM94, TMTC1, TNFRSF10B, TOMM34, TOX2, TPM1, TSPYL5, UBE2N, UBE2Q2, UNC5A, USP15, UTP4, VCAN, WIPF3, XG, YIF1B, YTHDF1, ZC3H11A, ZNF383, ZNF451, ZNF662, ZNF665

Column: ijbsv14p0833s3.xlsx-proliferative_and_metabolic-common_genes
Caption: Table S3  Click here for additional data file
Genes (7): BGN, CDCA5, GNA13, KIF23, MCL1, VCAN, ZC3H11A

Column: ijbsv14p0833s3.xlsx-proliferative_and_metabolic-unique_genes
Caption: Table S3  Click here for additional data file
Genes (175): ABCD3, ACSL6, ACTA2, ACTG2, ADGRD2, AEBP1, ALX1, ANKRD1, ANO3, ASPM, ATP12A, BCAS2, BLTP3B, BUB1B, C11orf16, C1QA, CA1, CALML5, CAPN14, CATSPERT, CBARP, CCDC152, CD84, CDC27, CDHR1, CEACAM8, CGB5, CGB7, CHD4, CNFN, CNN1, COL16A1, COL3A1, COPZ2, CPA6, CPB1, CPEB1, CRACDL, CREB3L3, CTCFL, DDN, DENND2C, DES, DKK4, DOCK5, DPEP3, DUX4, DYNLT2, ECRG4, EPN1, ERICH3, FGF19, FOXG1, FOXN1, G2E3, G3BP2, GARIN4, GATA1, GCG, GIMAP4, GOLGA6L1, GOLGA6L6, GRM8, HAUS2, HCN1, HCST, HECTD1, HJURP, HMX2, HS3ST5, IGFBP1, IVL, JAM3, KCTD20, KIAA1549L, KIF11, KIF18B, KLC3, KLHDC3, KLHL24, KRT31, KRT5, KRT81, LCN15, LMOD1, LSM12, LST1, MAD2L1BP, MAEL, MAP4, MGP, MIS18BP1, MMP8, MORC1, MRGPRF, MXRA8, MYL9, MYOM1, NAV3, NDN, NOCT, NPFFR2, NPY, NPY1R, NRAS, NUSAP1, OR2B6, OR7D2, PAEP, PCOLCE, PDC, PDLIM3, PERM1, PGR, PLA2G12B, PNLDC1, PPM1N, PPP2R5D, PRLR, PRR11, PRR9, PTH2, QNG1, RAB3B, RAB5A, RACGAP1, RALYL, RTBDN, S100A3, SBSN, SERPINB13, SFSWAP, SLC14A1, SLC34A3, SLC35E1, SLC51B, SOHLH1, SPATA24, SPG21, SPOCK1, SRRM5, SRSF12, SSX2, SSX2B, SSX4, SSX4B, STON1, SUCNR1, SULT1C4, SULT2A1, SYNM, SYNPO2, TAGLN, TDRD9, TFEC, TGM1, THBS2, TMEM63B, TMPRSS11B, TRARG1, TRIM43, TRIM43B, TRPV6, TSPAN8, TTC3, UPK3A, USP34, XAGE1A, XAGE1B, YTHDF3, ZCCHC24, ZNF318, ZNF578, ZNF721, ZNF77

Column: ijbsv14p0833s3.xlsx-proliferative_and_metabolic-Unnamed_4
Caption: Table S3  Click here for additional data file
Genes (177): ABCG2, ACACA, ACSL3, ADHFE1, ADRM1, ALDH4A1, ARHGAP27, ARHGAP9, ARHGEF6, ARID4B, ARMCX1, ARPP19, ASF1A, ASPN, ATP6AP2, ATP7B, B3GAT1, BCL2A1, BLNK, BOD1, BRD4, BZW1, C2CD4B, C5AR1, CADPS, CAP1, CAPRIN1, CCDC66, CCKBR, CCNE1, CCPG1, CD300A, CD72, CDC50A, CDH11, CDHR2, CDKN2A, CENPF, CETN1, CFHR1, CHP2, CIZ1, CPNE5, CREM, DERL1, DHDH, DHPS, DHRS11, DHRS13, DNAJB12, EDRF1, EEA1, EIF2AK3, ELOB, FAM169A, FAXDC2, FBXO28, FBXO34, FCGR2B, FGF9, FOXRED2, GAP43, GDI2, GGCT, GJB3, GLIPR2, GORASP2, GPA33, GPM6A, GSK3A, H2AC17, HINT3, HIPK2, HLX, HMCN1, IGLL5, INSIG2, ISL1, KCNIP3, KCTD5, KIAA1958, KIF14, KIT, LAMC3, LGSN, LRRC34, LTBP2, LTF, MACROH2A2, MAGEA12, MAZ, MICALL2, MNDA, MOGS, MTA3, MTFR2, MYBL2, MZT2A, MZT2B, NAPRT, NCF2, NEDD8, NEK2, NPL, NUDT11, OLFM1, PFN1, PFN2, PLA2G4B, PLA2G4F, PPA2, PPFIBP2, PPP1R14B, PRAME, PRDX5, PRPF40A, PRR19, PSMD1, PTPN2, RAB5IF, RAB8B, RAD51B, RASD2, RASEF, RBM34, RCAN2, RGMB, RPRM, RPS6KA3, RUNDC3A, SAMSN1, SDHAF1, SEL1L, SELENOI, SETD7, SKI, SLC30A9, SLC37A4, SLC7A9, SMAP2, SNRPD3, SOX30, SP1, SPON2, SYNGR2, SYNJ1, SYT4, TADA2B, TBC1D14, TDRD1, THEMIS2, THUMPD3, THY1, TIMP1, TKFC, TMED9, TMEM115, TMEM94, TMTC1, TNFRSF10B, TOMM34, TOX2, TPM1, TSPYL5, UBE2N, UBE2Q2, UNC5A, USP15, UTP4, WIPF3, XG, YIF1B, YTHDF1, ZNF383, ZNF451, ZNF662, ZNF665

Column: ijbsv14p0833s6.xlsx-invasive_and_proliferative-gene_name
Caption: Table S6  Click here for additional data file
Genes (627): ACKR1, ACTA2, ACTC1, ACTG2, ACTR2, ADAM33, ADARB1, ADCY2, ADCY5, ADGRD1, ADH1B, ADH1C, ADIRF, ADORA2B, ADRA2A, ADRB2, AGT, AGTR1, AJUBA, AKT3, ALDH1A3, AMOTL1, AMY1A, AMY1B, AMY1C, AMY2A, AMY2B, ANGPTL1, ANK2, ANKRD29, ANKRD35, ANKRD44, ANLN, ANO5, ANP32E, AOC3, APOBEC3B, APOD, AQP9, ARHGAP15, ARHGAP6, ARHGEF37, ARMCX1, ARMCX2, ASB2, ASB5, ASPA, ASPM, ASPN, ATAD2, AURKA, AURKB, BAG2, BAMBI, BARX1, BCHE, BCL2A1, BCL2L1, BDH2, BEX4, BHLHE22, BHLHE40, BHLHE41, BHMT2, BICC1, BIRC5, BNC2, BOC, BORA, BUB1, BUB1B, C14orf132, C16orf89, C1QTNF2, C1R, C3, C7, CAND2, CAP2, CAPN6, CAPN9, CASQ2, CAVIN1, CAVIN2, CBX3, CBX7, CCDC69, CCDC80, CCL14, CCL19, CCL20, CCL21, CCNA2, CCNB1, CCNE1, CCT2, CD302, CD36, CD46, CDC20, CDC42EP3, CDC6, CDCA3, CDCA5, CDCA8, CDH1, CDH3, CDK1, CDKN3, CDO1, CEACAM1, CEACAM7, CENPA, CENPE, CENPF, CENPN, CEP55, CES1, CFB, CFD, CFH, CFHR1, CFL2, CH25H, CHEK1, CHI3L1, CHRDL1, CHRDL2, CHRNA3, CILP, CKB, CKS1B, CKS2, CLDN1, CLDN3, CLDN7, CLEC3B, CLIP3, CLMP, CLU, CNN1, CNRIP1, CNTN4, COL11A1, COL14A1, COL21A1, COL4A5, COLEC12, COX7A1, CPA3, CPE, CPQ, CR2, CRISPLD1, CRYAB, CSAG2, CSAG3, CSRP1, CSRP2, CXCL1, CXCL10, CXCL11, CXCL3, CXCL8, CYS1, DAAM2, DACT1, DACT3, DCLK1, DCN, DDR2, DENND1A, DES, DHCR7, DLGAP5, DMD, DPP4, DPT, DPYSL3, DSC2, DSEL, DSG2, E2F7, EBF1, ECRG4, ECT2, EFEMP1, EFEMP2, EGFL6, EHF, ELN, EMILIN1, EML1, EPDR1, EPHA3, EPM2A, ESYT2, EZR, F11R, F13A1, F8, FABP4, FAM13C, FAM229B, FANCI, FAT4, FAXDC2, FBLN1, FBLN2, FBLN5, FBXL7, FCGBP, FCGR2B, FERMT2, FEZ1, FGF13, FGF7, FHL1, FIBIN, FIGNL1, FILIP1, FLNA, FLNC, FMO2, FMOD, FNBP1, FOSL1, FOXF1, FOXF2, FOXM1, FREM1, FRY, FRZB, FXYD1, FXYD6, GAD1, GAS7, GEM, GGH, GGTA1, GHR, GINS1, GJB2, GK, GKN2, GLT8D2, GLYR1, GNG11, GPC3, GPM6A, GPM6B, GPR155, GPR34, GPRASP1, GPRASP2, GPRC5A, GRB7, GREM1, GREM2, GSN, GSPT2, GSTM5, GUCY1A1, GUCY1B1, GYPC, GZMB, H2AC18, H2AC19, HCAR3, HDGFL3, HGF, HJURP, HK2, HLF, HMCN1, HMGCS1, HMMR, HOXA5, HSD17B6, HSP90AB1, HSPA2, HSPB6, HSPB7, HSPB8, HSPD1, HTR2A, HTR2B, ID4, IFI6, IGDCC4, IGF1, IGFBP4, IGFBP6, IL17RD, IL33, INMT, IQCJ-SCHIP1, IRAG1, IRF6, ISL1, ISLR, ITCH, ITGA7, ITGA8, ITGB4, ITM2A, ITPR1, JAM2, JAM3, JAZF1, KCNJ8, KCNK3, KCNN3, KCNT2, KIF11, KIF14, KIF15, KIF18A, KIF18B, KIF23, KIF2C, KIF4A, KIT, KLHDC1, KLHL13, KLK6, LAMA2, LAMC2, LARP6, LDB2, LDB3, LDLRAD4, LDOC1, LHFPL6, LIMS2, LIX1L, LMOD1, LONRF2, LPAR1, LRCH2, LRRC17, LRRK2, LRRN4CL, LTBP1, LTBP4, MACC1, MAD2L1, MAGEA2, MAGEA2B, MAGEA3, MAGEA6, MAGEH1, MAL, MAMDC2, MAP1A, MAP1B, MAPK10, MATN2, MCL1, MCM10, MCM4, MEIS1, MEIS2, MELK, MEOX1, MEOX2, MFAP4, MFAP5, MGP, MICU3, MKI67, MMP12, MMP3, MMP9, MN1, MOXD1, MPDZ, MRGPRF, MTFR2, MTURN, MUC5AC, MXRA7, MYH10, MYH11, MYL9, MYOC, MYOCD, NAMPT, NAP1L2, NAP1L3, NAP1L5, NBEA, NCAPG, NCAPH, NDC1, NDC80, NDN, NDNF, NEK2, NEURL1B, NEXN, NFASC, NFE2L3, NIBAN1, NOVA1, NR2F1, NR3C2, NRAS, NRK, NRXN3, NUF2, NUSAP1, OCLN, OGN, OIP5, OLFML1, OLFML3, OMD, OSBPL3, P2RY14, P3H2, PABPC1L, PAPLN, PBK, PBX3, PCDH18, PCDH9, PCLAF, PDE2A, PDGFRL, PDLIM3, PDLIM7, PDZK1IP1, PDZRN4, PEG3, PENK, PI3, PID1, PIK3C2G, PIP4P2, PKD2, PKIG, PKP3, PLA2G10, PLAC9, PLAGL1, PLEKHH2, PLK1, PLN, PLP1, PLPPR4, PLSCR4, PMAIP1, PMP22, PODN, POLQ, POPDC2, PPM1L, PPP1R14A, PPP1R1A, PPP1R3C, PRC1, PRDM6, PRELP, PRICKLE1, PRICKLE2, PRIMA1, PRKACB, PRKAR2B, PRKCB, PRKD1, PROS1, PRUNE2, PSAT1, PTBP3, PTCHD1, PTGIS, RAB23, RAD51AP1, RAI2, RASSF2, RBPMS2, RCAN2, REEP1, RERG, RGMA, RGMB, RGS4, RHOBTB1, RNF150, RRM2, RSPO3, RTN1, RUMY1, RUMY2, RUMY3, RUMY4, S1PR3, SAA1, SAA2, SALL2, SAMD4A, SCG5, SCHIP1, SCN4B, SCRG1, SCYL2, SELENOI, SELENOM, SELENOP, SERPINE2, SERPINF1, SETBP1, SFRP1, SFRP2, SFRP4, SGCE, SH3BGR, SHISA3, SIX2, SLC16A2, SLC16A3, SLC24A3, SLC28A3, SLC4A11, SLC7A5, SLCO4A1, SLIT2, SLIT3, SLITRK6, SLPI, SMC2, SMC4, SMOC2, SMPX, SMYD1, SNURF, SOSTDC1, SOX9, SPAG5, SPARCL1, SPART, SPC25, SPOCK1, SPON1, SRPX, SRSF6, SST, STARD9, STIL, STIP1, STMN2, STON1, SUPT20H, SVIL, SYNC, SYNE1, SYNM, SYNPO, SYNPO2, SYT11, TAC1, TACR2, TAFA5, TAGLN, TCEAL2, TCEAL3, TCEAL7, TCF21, TFAP2A, TGFB1I1, TGFBR3, THBS4, TK1, TLE4, TMEM100, TMEM119, TMEM139, TMEM178A, TMEM200B, TMEM35A, TMEM47, TMOD1, TMT1A, TNC, TNS2, TOP2A, TPM2, TPSAB1, TPSB2, TPX2, TRIP13, TRPC1, TRPS1, TSPAN18, TSPAN7, TSPYL5, TTC28, TTK, TUBA1A, TYMS, TYRP1, UBE2C, UBE2S, UBE2T, UCK2, UGT8, UHMK1, UPK1B, VIP, VLDLR, WASF3, WLS, WNT2B, YWHAE, ZBTB16, ZBTB20, ZCCHC24, ZEB1, ZEB2, ZFPM2, ZMAT1, ZNF165, ZNF25, ZNF423, ZWILCH, ZWINT

Column: ijbsv14p0833s6.xlsx-invasive_and_metabolic-gene_name
Caption: Table S6  Click here for additional data file
Genes (518): ACKR1, ACSM3, ACTA2, ACTG2, ACTN1, ADARB1, ADCY5, ADGRD1, ADH7, AEBP1, AGTR1, AKR1B10, AKR1C3, AKR7A3, AKT3, ALDH1A1, ALDH3A1, AMFR, AMOTL1, ANGPTL1, ANGPTL2, ANK2, ANKRD22, ANOS1, ANXA10, ANXA6, AOC3, AREG, ARHGAP15, ARHGAP6, ARL14, ARMCX1, ARMCX2, ASB2, ASB5, ASPN, ATP4A, AZGP1, BAG2, BCHE, BGN, BHLHE22, BHLHE41, BHMT2, BICC1, BNC2, BOC, C14orf132, C1QTNF2, C1R, C1orf115, C1orf116, C3, C3orf52, C7, C9orf152, CA2, CA9, CAND2, CAP2, CAPN9, CAV1, CAVIN1, CAVIN3, CBR3, CCDC69, CCDC80, CCDC9B, CD109, CDC42EP3, CDH1, CDH11, CDO1, CDS1, CEACAM1, CFH, CFHR1, CFL2, CGN, CHN1, CHRDL1, CHRDL2, CHRNA3, CILP, CLCN3, CLDN18, CLMP, CNN1, CNRIP1, CNTN4, COL14A1, COL21A1, COL5A2, COL6A1, COL6A2, COL6A3, COL8A1, COL8A2, COLEC12, COX7A1, CPA2, CPE, CPXM1, CPZ, CRISPLD1, CRYAB, CSGALNACT2, CSRP1, CTSK, CWH43, CXCL10, CYP2J2, CYP2S1, CYS1, DAAM1, DAAM2, DACT1, DACT3, DCLK1, DDR2, DENND5A, DES, DHCR24, DMD, DOCK11, DPYSL3, DSC2, DSEL, DSG2, DUOX2, EBF1, ECRG4, EDNRA, EFEMP1, ELAPOR1, ELN, EMILIN1, EML1, EOGT, EPDR1, EPHA3, ESRRG, ETNPPL, EZR, F11R, F2RL1, FA2H, FAM13C, FAM171B, FAP, FBLN1, FBLN2, FBLN5, FBXL7, FBXO32, FCGR2B, FERMT2, FEZ1, FGF7, FHL1, FIBIN, FILIP1, FLNA, FLNC, FMO1, FMO2, FNBP1, FNDC1, FOLR1, FOXA2, FOXA3, FOXQ1, FRMD6, FSTL1, FXYD1, FXYD3, FXYD6, FZD7, GALNT3, GAS7, GC, GFPT2, GHR, GHRL, GLIS2, GLT8D2, GLYR1, GPC3, GPM6A, GPM6B, GPR34, GPRASP1, GPRASP2, GPRC5C, GPT2, GPX7, GREM1, GSTT1, GUCY1A1, GUCY1B1, GXYLT2, HDGFL3, HGD, HGF, HLF, HMCN1, HMGCS1, HOXA5, HPGD, HSD17B2, HSPA12A, HSPB6, HSPB7, HSPB8, HTR2A, HTR2B, HTRA1, HYAL1, ID1, IFIT1, IGDCC4, IGF1, IGFBP2, IGFBP4, IGFBP6, IGFBP7, IL17RD, IL1R2, INMT, IQCJ-SCHIP1, IRF6, IRX5, ISL1, ISLR, ITGA7, JAM3, JAZF1, JCAD, KCNE2, KCNJ15, KCNJ16, KCNJ8, KCNS3, KCNT2, KLF4, KLHL13, KLHL42, KLK11, KRT19, LDB3, LDLR, LDLRAD4, LGALS1, LHFPL6, LIPH, LMOD1, LONRF2, LRCH2, LRRC31, LRRK2, LRRN4CL, LTBP3, LYPD6B, MAFB, MAMDC2, MAP1A, MAP1B, MAP7D2, MATN2, MEIS1, MEOX1, MEOX2, MFAP2, MFAP4, MFAP5, MGAM, MGP, MLLT11, MLPH, MN1, MOXD1, MPDZ, MRGPRF, MTCL1, MUC1, MUC6, MXRA7, MYH10, MYH11, MYL9, MYO1A, MYOCD, MYRF, NACC2, NAP1L1, NAP1L2, NAP1L3, NBEA, NDN, NEURL1B, NEXN, NFASC, NIBAN1, NID2, NNMT, NOVA1, NOX4, NQO1, NR0B2, NR2F1, NRK, NRXN3, NUAK1, OCLN, OGN, OLFML1, OLFML2B, OLFML3, OMD, ORM2, OSR2, PAPLN, PBLD, PBX3, PCDHB14, PCK1, PCOLCE, PDGFRB, PDGFRL, PDIA2, PDILT, PDLIM3, PDLIM4, PDLIM7, PDZRN4, PEG3, PENK, PGCKA1, PID1, PIP4P2, PKD2, PKIB, PLAC8, PLAC9, PLAGL1, PLEKHH2, PLEKHO1, PLLP, PLN, PLPPR4, PLSCR4, PLXDC2, PNMA8A, PODN, PPP1R14A, PPP1R3C, PRDM6, PRELP, PRICKLE1, PRICKLE2, PRIMA1, PRKAR2B, PRKCB, PRKD1, PROS1, PRR15L, PRRX1, PRSS8, PRUNE2, PSAPL1, PSCA, PTER, PTGFRN, PTGIS, RAB23, RAB27A, RAB31, RAB34, RAI14, RAP1GAP, RASSF2, RASSF6, RBP2, RBPMS2, RCAN2, RDH12, REEP1, RERG, RGL1, RGMA, RGS4, RHPN2, RNF128, RNF150, ROBO1, RSPO3, RTN1, S100A14, S100P, S1PR3, SACK1D, SACS, SAMD4A, SAXO6, SCG5, SCHIP1, SCRG1, SDCBP2, SELENOM, SERPINA1, SERPINE2, SERPINF1, SERPING1, SETBP1, SFRP2, SFRP4, SGCE, SGTB, SHISA2, SHISA3, SIX2, SLC24A3, SLC26A9, SLC28A2, SLC41A2, SLC44A4, SLC60A1, SLIT2, SLPI, SMIM24, SMOC2, SMPX, SMYD1, SOWAHA, SOX9, SPARC, SPARCL1, SPATS2L, SPOCK1, SPON1, SRPX, ST6GALNAC1, STON1, SUCNR1, SULF1, SULT1B1, SUPT20H, SVIL, SYNC, SYNM, SYNPO2, SYT11, TAC1, TACR2, TAFA5, TAGLN, TC2N, TCEAL2, TCEAL7, TCN1, TFF1, TFF2, TGFB1I1, TGFBR3, THBS2, THBS4, THY1, TIMP1, TM4SF5, TM6SF1, TMED6, TMEM100, TMEM119, TMEM200A, TMEM200B, TMEM35A, TMEM45A, TMEM47, TNC, TOM1L1, TOP1, TOX3, TPM2, TRIM50, TRIM6, TRPC1, TRPS1, TSHZ3, TSPAN1, TTC39A, TUBA1A, TUBB6, UGT1A1, UGT1A10, UGT1A4, UGT1A6, UGT1A8, UGT1A9, UGT8, VCAM1, VCAN, VGLL3, VILL, VIP, VLDLR, VSIG1, WASF1, WWTR1, XYLT1, ZCCHC24, ZEB1, ZEB2, ZFPM2, ZFTA, ZNF25, ZNF423, ZNF521, ZNF532

Column: ijbsv14p0833s6.xlsx-proliferative_and_metabolic-gene_name
Caption: Table S6  Click here for additional data file
Genes (330): AADAC, ADAM28, ADGRG2, ADH1B, ADH1C, ADH7, ADIRF, ADORA2B, ADRB2, AGR3, AJUBA, AKR1B10, AKR1C1, AKR1C2, AKR1C3, AKR7A3, ALDH1A1, ALDH3A1, ANG, ANLN, ANP32E, ANXA10, APOBEC3B, ARL14, ASPA, ASPM, ATAD2, ATP4A, AURKB, AZGP1, BATF2, BCAS1, BTNL8, BUB1, BUB1B, C16orf89, C1orf116, C6orf58, C9orf152, CA2, CA9, CAPN6, CAPN8, CAPN9, CCKBR, CCL11, CCL3, CCL3L1, CCL3L3, CCNB1, CCT2, CDC20, CDC6, CDC7, CDCA5, CDHR2, CDK1, CEACAM7, CENPA, CENPE, CENPF, CENPN, CEP55, CFD, CHEK1, CHGA, CHN1, CKB, CKMT2, CKS2, CLC, CLDN1, CLDN18, CLEC3B, CMBL, COL11A1, COL12A1, CPA2, CPA3, CREB3L1, CSE1L, CTNNB1, CTSE, CWH43, CXCL1, CXCL10, CXCL11, CXCL14, CXCL17, CXCL8, CXCL9, CYP2C18, CYP2S1, CYP3A5, CYSTM1, DGKD, DLGAP5, DTL, DUOX2, E2F7, ECT2, EGFL6, ELAPOR1, ELOVL6, EPSTI1, ESRRG, ETNPPL, EZH2, FA2H, FAM3B, FAM3D, FANCI, FAP, FBP2, FBXL13, FCGBP, FCGR1A, FCGR3A, FCGR3B, FGD4, FIGNL1, FIRRM, FKBP1B, FMOD, FOXA3, FOXM1, GAD1, GALNT12, GALNT6, GBP1, GBP5, GC, GDPD3, GHRL, GINS1, GKN1, GKN2, GPER1, GPR155, GPRC5C, GPX3, GREM2, HCAR3, HDC, HMGCS2, HORMAD1, HPGD, HYAL1, ICAM1, ID4, IDO1, IFITM1, IGFBP2, IL1R2, IL33, IQGAP2, ISG15, JCHAIN, KCNE2, KCNJ15, KCNJ16, KCNJ2, KIF11, KIF14, KIF15, KIF18A, KIF18B, KIF20A, KIF23, KIF2C, KIF4A, KIT, KLF2, KLF4, LAMP3, LGALS4, LIPG, LNX1, LRRC31, LRRC66, LTF, LY6E, LYPD6B, MAD2L1, MAL, MAMDC2, MAP7D2, MATN2, MCM10, MCM2, MELK, MGAM, MLPH, MS4A8, MSMB, MT1F, MT1G, MT1M, MTFR2, MUC5AC, MUC6, MUCL3, MYO1A, MYRIP, NCAPD2, NCAPG, NDC80, NEK2, NFE2L3, NID2, NOSTRIN, NR0B2, NR3C2, NUF2, NUSAP1, OAS2, OIP5, ORM2, P2RY14, PAIP2B, PBLD, PDGFD, PDIA2, PDILT, PGC, PHYH, PIK3C2G, PKIB, PLA2G10, PLAC8, PLLP, PMAIP1, POLQ, PPP1R36, PRC1, PRIMA1, PROM2, PSAPL1, PSCA, PTGER2, PTPRN2, RAB27A, RAD51AP1, RASSF6, RDH12, RFLNA, RNASE1, RNASE4, RUMY1, RUMY2, RUMY3, RUMY4, S100A2, S100P, SACK1D, SATB2, SCGB2A1, SCIN, SCNN1A, SCNN1B, SELENBP1, SERPINH1, SGO2, SH3BGRL2, SLC16A7, SLC26A9, SLC28A2, SLC39A6, SLC4A11, SLC60A1, SLC7A8, SLC9A2, SMC2, SMIM24, SNX10, SOD2, SOSTDC1, SOWAHA, SPC25, SST, ST6GALNAC1, STIL, SULF1, SULT1B1, SULT1C2, SYNPO2, SYTL1, SYTL2, TCEA3, TCN1, TENT5A, TFEC, TFF1, TFF2, TMED6, TMEM100, TMEM220, TMT1A, TNFAIP6, TPSAB1, TPSB2, TPX2, TRIM50, TRIP13, TRNP1, TSPAN1, TTC39A, TTK, TYMS, UBD, UBE2C, UBE2S, UGT1A1, UGT1A10, UGT1A3, UGT1A4, UGT1A5, UGT1A6, UGT1A7, UGT1A8, UGT1A9, UGT2B15, UHRF1, UPK1B, VILL, VSIG1, VSIG2, WARS1, ZNF367, ZWILCH

Column: ijbsv14p0833s2.xlsx-invasive-key_gene_name
Caption: Table S2  Click here for additional data file
Genes (178): ACACB, ACAN, ACKR1, ACSM5, ADGRG4, ALDH7A1, APOA2, ARHGAP15, ARHGAP30, ARHGAP5, ASB11, ASPM, ASPRV1, B3GAT3, BEX1, BID, CADM4, CALB1, CALD1, CALML4, CAMKV, CAP2, CAPN14, CAPRIN1, CARNS1, CD3D, CDCA8, CDH22, CDK1, CENPA, CETN3, CHIT1, CIDEA, CIMIP1, CLDN1, COL14A1, COL15A1, COL4A2, COMMD8, CORO1A, CREB1, CROCC, CRYBA2, CTAG1A, CTAG1B, CTBS, CTNNA1, CWH43, DCAF12L2, DLGAP5, DNAJC5, DPP10, DRD5, DSC1, DSTN, EDA2R, EIF2AK3, ERICH3, ERO1A, FAM178B, FAM186B, FAM50A, FBXO30, FERMT2, FGF20, FGFR1OP2, FHL1, FLNA, G3BP2, GGT5, GPER1, GPR20, HAPSTR1, HPN, HYAL1, IDH1, IGLL5, ILDR1, ILK, INTS15, ITGA1, ITGA6, ITIH2, ITK, KCNB1, KCNJ6, KIF14, KIF2C, KIF4A, KRT18, KRT38, KRT40, LAMA2, LHCGR, LIN28B, LPAR3, MAGEA2, MAGEA2B, MAGEA4, MCOLN3, MPPED2, MYOZ2, NCOR2, NKD1, NRF1, OGDHL, OR7D2, OSTF1, PABPC4L, PCDH8, PCOLCE, PDE6G, PDIA6, PDSS2, PHF8, PLAC8, PLEKHO1, POFUT2, POLR3B, POPDC3, POU2F3, PPBP, PRDM15, PRSS33, PSAPL1, PTH2R, PTPRO, PWWP2A, RAB23, RAB34, RAB5A, RALYL, REDIC1, RGS2, RNF149, RPRD1A, RRH, SARAF, SASH3, SCAND1, SEL1L3, SERPING1, SETD5, SH3BGRL, SHOX2, SIGLEC11, SLC17A6, SLC18A1, SLC34A3, SLX1A, SLX1B, SMTN, SMYD1, SPATA18, SPON1, SPPL2C, STIP1, SULT1A1, SULT1A3, SULT1A4, SYCN, TC2N, TDRP, TKTL1, TMED10, TMEM72, TNKS, TRIM48, TRIM50, TRIM73, TRIM74, TRPC4, TSPAN6, TTC23, ULK1, VSIG2, VWA3A, ZEB1

Column: ijbsv14p0833s2.xlsx-proliferative-key_gene_name
Caption: Table S2  Click here for additional data file
Genes (182): ABCD3, ACSL6, ACTA2, ACTG2, ADGRD2, AEBP1, ALX1, ANKRD1, ANO3, ASPM, ATP12A, BCAS2, BGN, BLTP3B, BUB1B, C11orf16, C1QA, CA1, CALML5, CAPN14, CATSPERT, CBARP, CCDC152, CD84, CDC27, CDCA5, CDHR1, CEACAM8, CGB5, CGB7, CHD4, CNFN, CNN1, COL16A1, COL3A1, COPZ2, CPA6, CPB1, CPEB1, CRACDL, CREB3L3, CTCFL, DDN, DENND2C, DES, DKK4, DOCK5, DPEP3, DUX4, DYNLT2, ECRG4, EPN1, ERICH3, FGF19, FOXG1, FOXN1, G2E3, G3BP2, GARIN4, GATA1, GCG, GIMAP4, GNA13, GOLGA6L1, GOLGA6L6, GRM8, HAUS2, HCN1, HCST, HECTD1, HJURP, HMX2, HS3ST5, IGFBP1, IVL, JAM3, KCTD20, KIAA1549L, KIF11, KIF18B, KIF23, KLC3, KLHDC3, KLHL24, KRT31, KRT5, KRT81, LCN15, LMOD1, LSM12, LST1, MAD2L1BP, MAEL, MAP4, MCL1, MGP, MIS18BP1, MMP8, MORC1, MRGPRF, MXRA8, MYL9, MYOM1, NAV3, NDN, NOCT, NPFFR2, NPY, NPY1R, NRAS, NUSAP1, OR2B6, OR7D2, PAEP, PCOLCE, PDC, PDLIM3, PERM1, PGR, PLA2G12B, PNLDC1, PPM1N, PPP2R5D, PRLR, PRR11, PRR9, PTH2, QNG1, RAB3B, RAB5A, RACGAP1, RALYL, RTBDN, S100A3, SBSN, SERPINB13, SFSWAP, SLC14A1, SLC34A3, SLC35E1, SLC51B, SOHLH1, SPATA24, SPG21, SPOCK1, SRRM5, SRSF12, SSX2, SSX2B, SSX4, SSX4B, STON1, SUCNR1, SULT1C4, SULT2A1, SYNM, SYNPO2, TAGLN, TDRD9, TFEC, TGM1, THBS2, TMEM63B, TMPRSS11B, TRARG1, TRIM43, TRIM43B, TRPV6, TSPAN8, TTC3, UPK3A, USP34, VCAN, XAGE1A, XAGE1B, YTHDF3, ZC3H11A, ZCCHC24, ZNF318, ZNF578, ZNF721, ZNF77

Column: ijbsv14p0833s2.xlsx-metabolic-key_gene_name
Caption: Table S2  Click here for additional data file
Genes (184): ABCG2, ACACA, ACSL3, ADHFE1, ADRM1, ALDH4A1, ARHGAP27, ARHGAP9, ARHGEF6, ARID4B, ARMCX1, ARPP19, ASF1A, ASPN, ATP6AP2, ATP7B, B3GAT1, BCL2A1, BGN, BLNK, BOD1, BRD4, BZW1, C2CD4B, C5AR1, CADPS, CAP1, CAPRIN1, CCDC66, CCKBR, CCNE1, CCPG1, CD300A, CD72, CDC50A, CDCA5, CDH11, CDHR2, CDKN2A, CENPF, CETN1, CFHR1, CHP2, CIZ1, CPNE5, CREM, DERL1, DHDH, DHPS, DHRS11, DHRS13, DNAJB12, EDRF1, EEA1, EIF2AK3, ELOB, FAM169A, FAXDC2, FBXO28, FBXO34, FCGR2B, FGF9, FOXRED2, GAP43, GDI2, GGCT, GJB3, GLIPR2, GNA13, GORASP2, GPA33, GPM6A, GSK3A, H2AC17, HINT3, HIPK2, HLX, HMCN1, IGLL5, INSIG2, ISL1, KCNIP3, KCTD5, KIAA1958, KIF14, KIF23, KIT, LAMC3, LGSN, LRRC34, LTBP2, LTF, MACROH2A2, MAGEA12, MAZ, MCL1, MICALL2, MNDA, MOGS, MTA3, MTFR2, MYBL2, MZT2A, MZT2B, NAPRT, NCF2, NEDD8, NEK2, NPL, NUDT11, OLFM1, PFN1, PFN2, PLA2G4B, PLA2G4F, PPA2, PPFIBP2, PPP1R14B, PRAME, PRDX5, PRPF40A, PRR19, PSMD1, PTPN2, RAB5IF, RAB8B, RAD51B, RASD2, RASEF, RBM34, RCAN2, RGMB, RPRM, RPS6KA3, RUNDC3A, SAMSN1, SDHAF1, SEL1L, SELENOI, SETD7, SKI, SLC30A9, SLC37A4, SLC7A9, SMAP2, SNRPD3, SOX30, SP1, SPON2, SYNGR2, SYNJ1, SYT4, TADA2B, TBC1D14, TDRD1, THEMIS2, THUMPD3, THY1, TIMP1, TKFC, TMED9, TMEM115, TMEM94, TMTC1, TNFRSF10B, TOMM34, TOX2, TPM1, TSPYL5, UBE2N, UBE2Q2, UNC5A, USP15, UTP4, VCAN, WIPF3, XG, YIF1B, YTHDF1, ZC3H11A, ZNF383, ZNF451, ZNF662, ZNF665
